Gene lists read by software from the paper's tables and supplementary files (Rummagene). Names were converted to human gene symbols, whatever the organism studied; row order is not kept.

Genes (21): ACAA1 ACOX1 ALDH1L1 ALDH1L2 AMACR ASCL1 ASCL4 CAT EPHX2 GSTK1 IDH1 MVK PMVK PPARA PPARG PPARGC1A PRDX5 RXRA SOD1 SOD2 TXN
Column: 41416_2022_1835_MOESM1_ESM.docx-1-Gene_symbol
Caption: The reagent suppliers are indicated in Table **S1**  Supporting information

Paper: PMC9381770
